Paper: PMC4914110
Gene lists read by software from the paper's tables and supplementary files (Rummagene). Names were converted to human gene symbols, whatever the organism studied; row order is not kept.

Column: supp_gkw269_nar-02320-met-n-2015-File004.xlsx-Table_S1-Unnamed_2
Caption: SUPPLEMENTARY DATA
Genes (363): ASTE1, COXFA4L2, SYTL2, ARHGEF3, EGLN3, KCNQ1, TMEM69, TMEM176A, SPTLC3, ARL4C, MAP2K4, BAG2, REX1BD, INS-IGF2, DBP, DYNC1H1, OTUB2, ST6GALNAC4, ARHGEF6, SCAMP4, EFNA3, TPD52L1, IL37, CMTM6, MLEC, SORBS3, SIGLEC16, SLC20A2, GALNT2, CCDC28A, SIX5, SPAG16, ARHGAP6, TSPYL1, SSBP2, IGF1, PDHA1, KIF1A, ZNF304, BMI1, ADIPOR2, IMP4, ZBTB10, CCL20, TACC1, REEP1, THYN1, ZNF555, VAMP2, ZNF618, ZNF423, TAF1D, THEM4, EFCAB11, NDUFA10, KLHL24, CLIP3, RILPL2, FAIM2, TCP1, LPCAT4, SERINC2, BIN3, EPC2, POFUT1, CTSF, C1orf21, NCBP2, CDSN, NQO1, RIIAD1, DKC1, C6orf62, CD320, PSMD3, TESMIN, NVL, PCCA, NOA1, TMEM87A, SOX14, TMEM74B, TES, ATP5F1E, DDHD2, FBXO25, TRIP12, DNAAF11, NTN4, EPHB3, RPL21, DENND5B, PEX7, ALG3, SCAMP2, DNMBP, HSPB3, UBE2C, HENMT1, CCT7, MFN1, FBXO2, KLHL5, LYRM1, MED24, RASAL2, ALDH4A1, SAPCD2, SAP30, TPBG, HOXB6, ADGRF4, PRR15L, SLC6A9, MAPK8IP2, ALDOC, CDKN2A, MAPKAPK3, APEX2, SIAH2, ZNF681, MAPK11, ENOPH1, PHYHD1, SFT2D3, COL4A5, RAB8A, MCCC1, PRKCSH, MAGEF1, CPNE2, PID1, TPM3, SLC2A4RG, RAP2C, AP2M1, RBMS1, NME7, MPV17L, REEP6, RHBDD2, SYS1, C3orf52, SMYD4, IFT74, CSPG5, CDK12, REEP3, CDKN1B, ACBD4, CCNE1, TMBIM1, GPX3, KLHDC8B, EPHX2, WDSUB1, TSPEAR, TBL1XR1, IL6R, SERPINA11, KCTD11, LPIN1, PIAS1, NUP210, NFIA, NCAPD2, BATF, VPS53, RAMP1, FAM217B, STAT3, RAB5IF, IL32, DRD1, GPC1, NRIP3, NRTN, IFITM3, WNT5A, EXOSC1, SYPL1, PFDN4, SFXN3, SEC23B, GSN, ACTL6A, F10, NUMB, MED1, DNAJB11, PBK, DEK, SLC49A3, VRK2, ABAT, COPG2, CIART, DAZAP1, RAB24, SLC44A3, LSR, ARHGEF28, SDSL, UFM1, RAB29, DUSP6, MANEA, ABHD2, SMIM29, GOLM1, MKNK2, PALM, UCHL5, GGT7, GABARAPL2, CTSD, PACC1, PIK3R3, DNAJC22, ZBTB20, HMGB2, RERG, PRSS16, PFN2, PLPP6, ITPA, VPS4B, HSH2D, STMN3, PCDHB14, USP1, SRXN1, EPHB6, ORMDL3, SLC25A22, SLC25A1, ST6GALNAC5, RBCK1, RGCC, MLH1, RBBP8, FXR1, REEP4, IZUMO2, COMMD7, UBE2D4, GGT5, NDUFS2, SPIRE1, LIME1, GPC4, SLC35H1, PAM, UBXN10, AFDN, DYNLT2B, HILPDA, ARSJ, NOTUM, MIDN, MAGEA11, LRG1, CDKN1C, NEK6, TNFSF13, METTL9, CTTN, TC2N, RP1, RSPH14, TUBB, CRYZ, DDX39A, ZNF385A, MERTK, ZNF267, EPN2, MAPK15, CLCN2, PUM2, MCC, SCUBE2, PMEPA1, SEC62, RBPMS, C4A, SAP130, RPL36A, ZNF639, TRIM29, LONRF3, IGF2, ARRB2, CDKN2C, ATP11B, TENT5B, CABYR, AKT1, TPMT, KCNIP3, CCAR2, DDR1, CHMP5, FGFR1, PSMF1, EZR, PCYT1A, BICDL1, SPRYD3, PTPN1, CRYAB, VPS52, ATXN7L1, SUPT4H1, ZNF91, NAT1, SLC37A4, PHC2, B3GALNT1, CAMSAP1, PPP1R3D, TMEM41A, BCAP29, SNRPB, MAP7, DTD1, PHLDA1, RUNDC1, CSTPP1, CLBA1, SPRY2, MIEN1, RBBP9, SUCNR1, NAA10, JDP2, TM2D1, ITPKC, ZNF415, PHF3, CLTA, CDT1, PSKH1, CHPF, PSIP1, LTO1, APBB1, EOLA2, TMEM270, CASD1, DECR1, PGAP3, ASF1B, ZNF217, SPINT2, LRFN4, CAST, UBE2QL1, CPAMD8, SLC30A1, ERBB2, C19orf18, HSPB2
